Paper: PMC4783018
Gene lists read by software from the paper's tables and supplementary files (Rummagene). Names were converted to human gene symbols, whatever the organism studied; row order is not kept.

Column: pone.0148842.s001.xlsx-Kittery_Da-S1_Appendix_b_Individual_pair-wise_distance_matrix_of_Rousset_s_a_for_New_England_cottontails_in_Kittery_Maine
Caption: repository (http://dx.doi.org/10.5061/dryad.1s834). Pair-wise individual genetic distance data (Rousset’s a and Dps) are provided in **S1 Appendix**  Genetic distance matrices.Pairwise Rousset's a and Dps individual genetic distance matrices for New England cottontails in the Kittery and Cape Elizabeth study areas.(XLSX)  Click here for additional data file
Genes (27): KRT1 KRT10 KRT14 KRT15 KRT16 KRT17 KRT18 KRT19 KRT20 KRT23 KRT24 KRT25 KRT26 KRT27 KRT3 KRT31 KRT32 KRT34 KRT36 KRT37 KRT38 KRT39 KRT4 KRT40 KRT5 KRT7 KRT9
